Paper: PMC4534327
Gene lists read by software from the paper's tables and supplementary files (Rummagene). Names were converted to human gene symbols, whatever the organism studied; row order is not kept.

Column: v1.xml-Table_2-Mutation
Genes (6): BAP1 KDM5C MUC4 PBRM1 SETD2 VHL
